Paper: PMC13796205 (part 2 of 2)
Gene lists read by software from the paper's tables and supplementary files (Rummagene). Names were converted to human gene symbols, whatever the organism studied; row order is not kept.

Column: Table1.xlsx-S8-Supplementary_Table_8_Genes_in_WGCNA_modules
Genes (590): AK3, GLOD4, GBA3, PLA2G12A, DAO, USH1C, NSUN7, PPP1R14C, ATP9A, SLC16A1, TMPRSS2, CA1, PIGR, VIL1, MEP1A, NXPE4, TOX3, FCGRT, EPS8, PSD3, B4GALT4, GIPC2, TM4SF5, SLC4A4, GRAMD1C, TMEM87B, TCEA3, AKR7A3, SNAPC1, PTGR1, ACADSB, NET1, GUCA2A, PKIB, ANKS4B, PRR15, UGDH, NRARP, KLF5, RNF128, HIGD1A, SCIN, P2RX4, NR1H4, KRCC1, EDN3, CYB5B, NR3C2, SCN9A, AHCYL2, BAG1, PRSS16, LPCAT1, PAQR8, PIGZ, TMC4, PTPN3, PNLIPRP2, CLIC5, PTPRR, VSIG10, CTDSPL, CCL28, MYO7B, CRYL1, PLA2G12B, BCO1, DDR1, CDX1, PPP1R14D, PCK2, DEPDC7, MARVELD2, ZNF385D, PPARG, TSPAN1, NAT2, SLC35G1, SAMD13, SH3RF1, ZG16, UGT2A3, NECTIN3, ABCG2, APPL2, FEM1C, IFT70A, BATF3, CHRDL2, AP1M2, ADTRP, ANXA13, PRAP1, MRAP2, SLC44A3, OSBPL1A, RMDN2, CHPT1, TINAG, EPS8L3, MUC3A, FHIP1A, CAPN5, GSTO2, CACNA1D, SEMA6A, PLPP6, DUSP14, PRSS3, ELOVL6, SMIM24, APOBEC3B, CDX2, DUSP4, UGT2B28, S100A4, AKAP1, TDP2, RPS6KA6, FOXD2, TUBAL3, CLDN23, ARFGEF3, SLC27A2, FAM209B, DHRS11, ALDH18A1, PAPSS2, FABP1, PROM1, NHSL3, MIER3, MAPK13, EMILIN3, ENDOD1, CERS6, BSPRY, PEX11A, MEP1B, HOOK1, CLCA4, ARL4A, SLC38A4, BCAR3, ARHGAP32, PRXL2A, LRRC1, FMO4, RNF186, PTPRH, TSHZ1, CNNM4, TFF3, MPP7, NRCAM, TMEM72, BTNL3, SSTR1, AQP11, PGAP4, TNFRSF11A, SERTAD4, GALM, RUNDC3B, GRAMD4, DIO2, DNMBP, PANK1, PPP1R36, ADIRF, GCNT2, DYRK2, EFNA4, MOGAT2, EPHB6, CRB3, ZDHHC23, ANKRD40CL, PDE6A, NR1I2, ABAT, GFPT2, FUT3, CEACAM7, NR4A3, PANK3, MNX1, RAB11FIP1, CHP2, OVOL2, CDS1, FCHSD2, LRRC66, AQP8, GOT1, HS3ST3A1, DMAC1, CA7, CXADR, LGALSL, KRT12, TMPRSS4, PDLIM4, EPB41L4B, AKR1B10, ST3GAL1, TMEM54, PTGDR, ELAPOR1, GCOM1, MAOA, LRRC31, MACIR, SLITRK6, PADI2, SYTL2, SPDEF, EXPH5, UGT1A6, TSPYL2, IFT74, DEFB1, TMEM125, ERMP1, FRK, MAGI3, NDRG2, COX5A, USP54, CCNYL1, TDRD7, FOXA3, TRHDE, MLKL, P2RY1, LRRCC1, OPN3, KLK1, TRMT9B, SLC20A2, RETREG1, CFTR, TRPM6, NAT1, PFKFB2, NEK3, SLC67A1, TMEM98, BCKDHB, CNTN3, DNAJC22, MMP28, ARHGEF3, SPIRE2, SEMA5A, PTK6, ESRP1, VSIG2, GRTP1, MB, UGP2, OCLN, HPGD, NXN, LRRC19, AKAP19, SLC35D1, SHROOM3, INAVA, SCNN1B, RHBDL2, HLX, RFK, LNPK, SLC26A2, DQX1, ITM2C, MYO5C, POF1B, ISX, TMEM61, ELF3, SUCLG2, HEPACAM2, LRATD1, RETSAT, ACOX2, TLCD4, CKB, PRELID2, CPA6, HNF1B, GALNT12, PTPRF, PPP1R1B, FCN3, C19orf33, PRR15L, HSD3B2, TMCC3, B4GALNT2, CDC25B, NAAA, IFT172, PGCKA1, MTARC1, TTLL6, SLC16A6, MAP7, RHOU, ST6GALNAC1, FXYD3, LRP4, BICDL2, HOXA10, SLC44A4, CORO2A, SLC7A5, MANSC1, SLC39A2, HIBCH, CA2, CRACD, CNGA1, NXPE1, PLA2G10, DSC2, MLLT3, SLC51A, HSD17B2, STRADB, F2RL1, MBOAT2, SPHK1, CD82, LIPH, AKR1C3, FNBP1L, SLC19A3, CIPC, VAV3, GSDME, CYP3A5, MUC3B, MEST, RIMKLA, ACSM3, GPA33, HOXA2, HEPH, RAP1GAP, PLEKHA7, ENPP3, TSPAN7, GLTP, C1orf210, GUCY2C, GMNN, GNA11, XK, MSMO1, MMUT, MAL2, EHHADH, HMGCS2, HADH, CA4, RAB25, ADH6, CYCS, SELENBP1, CTNND1, LAMA1, UNC13B, LARP6, PLS1, CLDN7, PDCD4, CASP7, H1-0, PBLD, SDCBP2, CYP2J2, PGM1, ZNF57, KLB, RAVER2, NCKAP5, STX19, ZNF711, B3GNT3, NEURL1B, ASAP2, HOXB5, DSP, BEST4, ZNF823, STYK1, SOSTDC1, OCRL, GUCA2B, S100A14, ENPP1, CMTM4, GPR15LG, RAPGEFL1, SLC3A1, NUDT12, ACVR1C, ITPRIP, KIF13B, ACOX1, IRF6, IYD, FHDC1, KIAA1958, TWIST2, MGST1, TPD52, FMO5, SLC51B, CEBPA, H3C10, ZSWIM5, CAMK2N1, TSEN2, ETFDH, DEPTOR, FUT6, SUOX, TP53INP2, TUBB6, HSD11B2, FAR2, GRHL2, CLRN3, KRT20, MXI1, TMEM45B, NIPAL1, NPY1R, CLYBL, CLDN8, ESRP2, KIF16B, C9orf152, SMAGP, NVL, PLCB4, MS4A8, TCF7L2, TJP3, EMP3, TEX11, TLCD2, DDC, TMEM171, PLEKHH1, HHLA2, GGT6, PDCD6IP, PXMP2, MALL, CLDN3, CLCA1, ABCB1, ABHD3, ZNF91, SOWAHA, TFCP2L1, ADGRA3, OTC, OTULINL, FAM3D, SRI, TOM1L1, TSTD1, DNAI4, HOXA9, SERINC5, SEMA6D, CNKSR3, BCL2L15, IL17RB, SLC39A11, TMT1B, WDR86, VLDLR, NEDD4L, RBP2, SPINT2, PPARGC1A, HOXB9, COBL, IL24, THRB, CCDC68, CASP6, NMNAT1, FZD5, HNF4G, SLC30A10, KCNK5, HMGCR, CAVIN3, SLC26A3, PKP2, GRAMD2B, SLC25A34, BSG, REPS2, SPMIP4, CHN2, STARD10, ATP10B, CLCF1, GDA, KRTCAP3, KLF4, SLC25A20, SH3RF2, GJA4, FCGBP, BTBD3, SGK2, USP30, CGN, DHRS3, MPZL2, TMED6, UGT8, SLC23A1, C2orf72, MS4A12, CLMN, WDR54, ARRDC4, RHPN2, H2AC8, SH3BGRL2, GPD1L, MTMR11, FAHD1, SERPINA6, SLC35A3, A1CF, CHMP4C, SLC16A9, SATB2, CLCN3, IHH, CWH43, MAP2K6, PHYH, PHLPP2, SCGB2A1, SYT13, ACOT8, FAM110C, RNF43, GCNT1, PHLPP1, AQP7, ABHD17C, OVOL1, RBKS, TUFT1, MBOAT1, ADH1C, ACOT4, AGR3, SULT1B1, CAPN9, S1PR3, ATP2C2, CROT, GALNT7, SNX30, PPP2R3A, FAIM2, ACKR1, EPHX2, FOXA1, NHEJ1, PCK1, BCAS1, PIP5K1B, ZNF112, CDKN2B, BCLAF3

Column: Table1.xlsx-S8-Unnamed_1
Genes (1171): EGR3, LTB, PIK3CD, IGL, GPR183, VNN1, EPOP, SOCS3, LYN, CARD8, CAPN13, ACOT9, SRM, SLC13A2, EVI2A, EPB41L1, SEC14L1, DECR2, CD52, COL4A4, GIMAP7, TNFAIP8, ACSL4, ADGRL4, CHST11, LILRA1, FBXO16, NXPE3, MADCAM1, ZAP70, CD2, PDE4B, LY96, MT1G, FCGR2B, CDH3, STC2, NOD2, COL7A1, ARRB2, CXCR5, CXCL6, M6PR, C4BPB, BCL6, TNFAIP3, COL1A1, LYSMD2, EPSTI1, TFPI, HSPA13, SEC61A1, ARHGDIB, CSF2RB, HCST, SOX17, COQ3, PPP1R18, GPR18, DEMA1, ZNF275, PTPRCAP, FGR, TNFRSF17, CHN1, SLC9B2, CSF3, SHROOM2, TNFRSF1B, GPR176, EVI2B, THBD, CCR5, CCL4, SLC16A4, RNF24, RGS5, NEU4, GBP4, ADA, KCNJ8, MSN, DENND5A, SLFN11, CENPV, SERPINF1, IFI44L, DPEP2, TNFAIP6, ALOX5AP, PLA2G2D, SLAMF6, SLC7A7, SNED1, SWAP70, RAI2, LCN2, MAP3K8, TMEM131L, PARVG, CCDC69, RAC2, MYCBP2, B9D1, OSMR, CLEC5A, PIM3, VWF, IFI44, KLHL5, SHROOM4, KLK3, DUOXA2, CBX6, DPT, DPYSL3, OLFML2B, ERICH5, CLMP, THBS2, CBR3, IL1R1, LGI2, PCDH12, BST2, SERPINI1, SLC31A2, RELT, DOCK11, TYMP, ADGRL2, CXCR4, FGD5, CSGALNACT1, CPEB4, ICAM3, CD22, C14orf132, PTHLH, ANXA1, CDC42EP5, FSTL1, LAMP3, APOBEC3G, GALNT15, PTGS2, IFITM2, FERMT2, S100A11, TUBA1A, CASP4, BTLA, WARS1, TIPE2, LAIR1, S100A9, TXNDC15, TSPAN11, FKBP10, SLC1A3, GNG2, FAM117A, PARP14, MXRA8, FAM78A, COL5A2, PECAM1, GNA15, SCARA3, RGS1, DUSP22, SLC2A3, CTSC, KLF7, PHF19, CPXM1, IFIT3, OSM, CD38, CLEC4D, HAVCR1, VEGFC, PHACTR1, SELENOM, SP110, C8orf82, CD19, PRAG1, RPP25L, MCEMP1, TMEM200C, BIN2, TENT5C, FAM20A, FCGR3B, NRIP2, SYNE3, PARP9, MMP13, FBXW7, AIM2, CYFIP2, CXCR1, ATP23, LMCD1, SDK1, ADGRE1, LST1, FBN1, LCP2, CCR6, LANCL3, THY1, RAPGEF4, CCDC78, TXNDC11, PCDH17, GRINA, MAGEH1, JAK2, FNDC1, FAP, DUOX2, INHBA, TENM4, DUOXA1, SEPTIN1, OLFM1, LSP1, COL1A2, NDP, SPP1, EID3, FZD10, TNF, PI15, CCL19, ROBO4, CMTM7, MSC, TNFRSF10C, VAMP5, CCDC183, LMO2, ZNF469, PODXL, IFIT2, APH1B, GPR4, TMEM45A, MYO1F, LILRB2, TDO2, C1orf162, DENND4B, CYTIP, SLC41A1, CXCR6, HVCN1, GBP1, ETV7, GLCCI1, GCNA, GLUL, KCNA2, FCRL5, CALHM6, GIMAP5, GLRX, PDPN, PNOC, LCP1, IL15RA, RHOBTB2, IGSF6, ERG, CD34, BACH2, RNASE6, EMG1, ECI1, TINCR, ZBP1, CXCL10, MSANTD3, PPM1K, COL5A3, PRR16, SMARCB1, VPREB3, TCF4, TSHZ3, KNTC1, TREM1, SLAMF1, SIGLEC5, KCNA3, GTSF1, TSPYL5, PIK3R5, CD80, CLDN2, CSF2RA, ZHX2, SERPINE1, WNT5A, SPOCK2, ITGA5, CCL22, CXCL3, ARMCX2, MEF2C, HCAR3, RGMB, BATF, ENO2, IRAG2, CBLN3, UBE2L6, TGIF2, SPI1, P2RX5, CEP128, CD1A, PIM2, HTRA1, LDB2, BLM, CCR1, PRDX4, SH3TC1, SLC11A1, FKBP11, FCMR, IL7R, STAT4, CYP2B6, PLEKHO1, MYBL1, CD69, HOMER1, CD74, TRIM69, GZMB, SEC11C, GPR137B, TIGIT, PATL2, MIEN1, VGLL3, C1orf54, CTSL, VNN2, PLEK, MEI1, CD3D, GIMAP6, IL21R, STAP1, PRDM1, TFEC, HACD4, DZIP1, CXCL11, HLA-DRA, CA12, LDLRAD3, SIPA1, FRMD1, GRAMD1A, FFAR2, PRRX1, SYT17, CLU, SHISAL1, COMTD1, COL15A1, ITGAL, ZYX, BTK, CD300A, SERPINA3, SPAG4, SEL1L, PTP4A3, HERC5, EIF5A2, MMP19, CD5, GRK3, MMP10, TYROBP, FADS3, GK3, FILIP1L, NBPF1, CYRIA, COTL1, PFKFB3, SEMA4A, CD79A, ADGRE3, MMP12, CCDC196, TSPAN18, SKAP1, MTHFD2, BCAT1, LY86, FNBP1, FUT1, VAV1, APOL1, WAS, MAD2L2, TIMP2, RNF175, CD274, SP140, LILRB1, CDH5, HCK, HOXB6, HSF5, CYP27C1, FCRL2, SRGN, GPR171, CLEC4E, SAA4, TREML2, LRP8, STRIP2, CRELD2, CD86, CD27, SELP, CD37, VCAN, ZC3H12A, SLC1A4, SLC25A45, C3AR1, DPP10, CXCL5, PARP15, SLAMF7, ECM1, GLT1D1, NFAM1, KLHL6, IL27RA, TMEM255B, TMEM158, ATP2B4, ADAMTS1, GAREM1, CHSY3, ITGB7, EPN3, LOXL1, PTPN6, FBXO6, CALCRL, ENTPD1, CD40, F5, ZEB1, NNMT, ADGRG3, SLC43A3, SLC23A3, EFEMP2, HSH2D, DCXR, LAMC1, ANK3, LTF, ENPP2, TRAF3IP3, GAS2L3, CD55, RGS4, SEC24D, RAB40B, CYSLTR1, GSAP, C1orf216, MEGF6, SIRPG, IL4I1, NOS2, TMEM156, TPST2, COL18A1, SEMA4D, EOGT, SHANK3, PACS1, IGFBP5, ZCCHC18, LILRA2, CDK20, GPR65, CNRIP1, CDR2L, PLAU, MMP14, SLC35G2, GALNT2, PREX1, HSD11B1, LSAMP, MAFB, MAP4K1, TNFSF13B, RASL12, PLXDC1, SOCS1, SLAMF8, RESF1, DRAM1, TCL1A, C1S, TNFRSF11B, UQCC3, TCN1, MRGPRF, HAPLN3, SLC15A3, LTA, CLEC1A, ICAM1, GPSM3, CREM, PTPRM, CERCAM, FBLN7, ZNF831, CSRP2, NLRP7, COL5A1, FGD3, SASH3, GREM1, LILRA3, AOX1, MS4A1, SLC39A4, SIK1, SLC6A16, GBP5, TLR4, ANKRD29, RCSD1, TSPAN33, FADS1, PCOLCE, CCNJL, CLEC4A, PANX1, EVL, XAF1, TTC9, MYH10, HLA-DMA, CXCL2, THEMIS2, TPST1, WWTR1, EGFL6, GAS1, RASAL3, HIVEP2, MMP3, LNX2, IFNAR2, CD48, PTAFR, C2CD2, SPMIP6, ITPR1, CR2, APOH, PROK2, HEG1, GPX7, EOMES, CTSH, ARL4C, DEF6, RGL1, VSTM2A, KCNN3, WIPF1, NLRP1, FCRL3, RASGRP2, ELK3, SIRPA, TNFRSF9, MAP4K4, ENDOG, DOCK10, CD44, CHST2, SMAP2, TAP1, DMRT2, ZNF575, ST8SIA1, CD109, BHLHE22, SERPINA1, CLEC2B, GUCY1B1, TOGARAM2, CFHR2, PTGS1, FAM167A, DAPP1, SH3BP5, ARHGAP25, CETP, SLC2A6, HSPA6, CELF2, C16orf54, POU2F2, PMEPA1, FLRT2, PAX5, IPCEF1, CXCL8, TBXAS1, IL11, MT1HL1, MALT1, IKBIP, BTG2, HLA-DOB, TLR10, GIMAP4, CBFA2T3, KDR, FYB1, CEBPB, MAB21L4, PTGES, CCN1, PTGFR, IRF1, ACSL1, CXCL13, G0S2, DOK2, NFE2, ANGPT2, TNFAIP2, APLNR, PLEKHO2, IRAK3, CXCR2, DERL3, IL1B, UBE2E2, NABP1, FGF2, RGCC, SH3PXD2B, RASSF2, FBLN5, FYN, SYT11, SPCS3, TIMP1, SPON2, IL18RAP, TMEM163, PRAF2, TNC, UCP2, IDO1, AKR1B1, TNFSF8, LCK, ADAMTS3, ISG20, SPARCL1, PIK3CG, SNX10, FCRL1, APBA2, SIRPB1, PDZK1IP1, ARHGAP9, CD93, LIMD2, ANGPTL6, EGFLAM, CIMAP1B, IGDCC4, CD1C, NOC3L, PDE7A, WNT2, PVRIG, IFITM3, CDH11, EMB, ANP32E, ADAMTS12, IL10RA, CCDC80, PLA2G4C, TNFRSF10B, APOL6, TMTC1, CST7, MAL, DUSP10, IFNG, SEPTIN6, GGT5, TIFA, PDK1, ARHGAP15, SELPLG, CADM1, HLA-DMB, COL4A2, EAF2, ALKAL2, RFX5, COL12A1, LAP3, TTC7B, LUM, ADA2, IL1A, IL16, PRXL2C, LAG3, CCR7, CX3CL1, TGM2, RIPOR3, ISLR, TNIP3, FPR1, TRIB2, LRRC32, DYSF, DTX1, BAIAP2L2, HLA-DPA1, GLT8D2, RAMP2, FCN1, CEP19, GNG11, TGFBI, PKN1, NFKBIA, CCL18, SDR42E1, ENHO, IGFBP7, B3GNT8, TLR8, MPEG1, EGR2, CTLA4, FCGR2C, STC1, SCRN1, DDIT4, CTSK, ALPK2, FCER1G, MEIS1, SAMD9L, CXCL1, SYNDIG1, STK17B, TBX21, CCL2, SULF1, AP1S2, NALF1, PSMB9, SERPING1, DOK3, CD180, PI3, MX2, ARHGAP30, NAALADL1, TBC1D10C, CLEC2D, GNAI2, LYVE1, PLA1A, HCLS1, FXYD5, RBP5, WFS1, TMEM63C, HHEX, MMP9, IL2RA, CD3E, VCAM1, LBH, TIFAB, S100A8, ATP8B2, GYPC, KCNJ10, IGFBP4, MEOX1, NCF4, PYHIN1, CARD6, JAML, CMTM2, RAB31, BANK1, LYL1, OAZ2, RIPOR2, EML1, CD3G, ANKDD1A, ECSCR, EMCN, CALU, PKIA, RARRES2, BGN, ABLIM3, LY9, KMO, TMEM53, NTPCR, IL18R1, MT1F, SIT1, IL12RB1, PXK, TIAM1, RHOJ, DOCK8, FIBIN, ADAM19, SELE, IGFLR1, FSCN1, CRTAM, HSBP1L1, ARHGEF6, FCRLB, NT5DC4, PPM1M, CRYBA2, ICAM2, ASPHD2, KCNJ15, STAT5A, ALOX5, CSF3R, SLC15A2, TRAFD1, CHI3L2, PDGFRB, PLAAT4, MT3, ZBED2, ADAM12, HYKK, RIPK2, RDH5, ABCC1, CD300LF, BEST2, PCED1B, TM6SF1, TPRG1, FCER2, TST, BMAL2, PLPP5, PIP4K2A, PRKG2, CLIC2, LILRB3, FDCSP, RUNX3, FSIP2, RHBDF2, BLVRA, CXCL9, P2RY8, IGSF9, CEMIP, S100A12, CRYM, DEFB4A, CPVL, ERMN, TM4SF18, FCGR1A, SLC22A5, GAPT, P2RY13, PILRA, ICAM4, COL4A1, CLIP4, SH3RF3, P2RY6, MT1E, TMEM71, PALMD, MCAM, USP2, TLR1, NRG1, S100A3, IFI30, COL14A1, NCKAP1L, C2CD4A, ANKRD9, OSBPL3, KRT23, BCL2A1, PPDPF, ADGRF5, C2, TIMD4, CHAD, ARID5A, PRICKLE2, SGIP1, RASSF5, NFATC1, EHD2, FMNL1, PLA2G7, GLIPR1, APOL2, IL13RA2, COL6A3, ELFN1, GPR155, SCUBE2, IL1RN, RBMS1, MNDA, RSPO3, CPZ, SLC7A11, MMRN2, MUCL1, CFB, ZNF281, ZNF521, P3H1, AGTRAP, PAPLN, ELL2, EHD3, NAMPT, ST8SIA4, KLHDC7B, ADGRE2, RGS16, TRAF1, PTPN7, FCGR2A, SERPINB9, PEA15, CTHRC1, STAG3, STAT1, ACAP1, PLAUR, DCANP1, CHI3L1, SLFN12, SH2D1A, MGP, SAMSN1, BIRC3, TOX2, SLC6A14, CLEC14A, ESAM, SSR3, SELL, RNF213, PASK, TMEM154, TLR2, ICOS, FCRL4, DENND1C, NFKBIE, C3, RGL2, NTNG2, HLA-DPB1, SH2D2A, ANGPTL2, KIAA0040, TWIST1, NIBAN3, GLIS2, CREB5, RHOH, NLRC3, PTGDS, IL6, JCAD, NCF2, ZNF107, PCYOX1L, EBI3, SLFN5, NRROS, ABTB3, ITGA4, CSF1R, FES, AQP9, S100A2, FMNL3, IFFO1, PRKCQ, SLCO5A1, COL3A1, C5AR1, GPR84, GCSAM, DDR2, HINT2, SNORC, MMP7, GMFG, ENTREP2, HGF, MGAM, DEGS1, CNTRL, CD72, CD248, ACSF2, ARMH1, AICDA, CD247, MT1M, DUSP2, ELMO1, RGS2, FJX1, TRPS1, BTN3A3, WWC3, PSMA8, MXRA5, CD83, PLCG2, MMP1, SERPINB5, CCDC3, ISL2, OSCAR, DBN1, FCRLA, ARHGAP45, TRAT1, CASP1, ENG, STEAP4, PMP22, PSTPIP1, MCC, CSTA, LY6E, RAI14, TAGAP, OAS2, EBF1, BASP1, APOL3, ITGB2, PXDN, GPR19, GZMK, PEAR1, RAB33A, SPARC, RAB34, MICB, FOXQ1, PPP1R16B, BFSP2, COXFA4L3, SLC25A37, ABCB4, FGF9, CYYR1, IKZF1, CHD3, TESPA1, CEACAM4, RILPL2, ITK, MCUB, GJA5, FABP2, IL2RB, IFITM1, ST3GAL5, FERMT3, FPR2, NIBAN1, MME, RASGRP1, CHST15, CAVIN1, VIM, RAMP3, HR, PAPPA, SOD2, CR1, NUP210, CORO1A, CYTH4, PLOD1, LAPTM5, KIF21B, ADGRA2, PTPRC, C1R, CXorf65, RNF166, KYNU, IFI16, KRT6B, WSCD1, KLK15, ASAP1, CYP27B1, ADM, PKHD1L1, SLA, CCL21, LAX1, LTBP2, ITGAX, GUCY1A1, CFP, PRKCH, GBP2, DCN, PAQR5, SLC16A2, TFAP2C
